Paper: PMC8494231
Source: Rummagene, which extracts columns of genes from supplementary tables. Genes are given as human symbols even where the study used another organism, and not in the table's order.

Column: supp_gr.268037.120_Supplemental_Table_S3_xlsx.xlsx-Table_S2-Unnamed_2
Genes (575): ABAT ABCB11 ABCB4 ABCB5 ABCG1 ABCG2 ABCG5 ABCG8 ACSF2 ACSL5 ACTB ACTBL2 ADAMTSL3 ADCY1 ADCY5 ADCY8 ADRA1A AFDN AKR1A1 AKR1B1 AKR1B10 AKR1D1 ALDH2 ALDH5A1 ALDOA ALDOC ALPP AMPD2 ANPEP ANXA11 ANXA7 APBA1 APBA2 APOB AQP4 ARHGAP6 ARHGEF10 ARHGEF10L ARRB2 ARRDC4 ARX ASAH2 ASAH2B ASNS ATP1B1 ATP5MF ATP6V1A B3GAT1 B4GAT1 BAIAP2 BAIAP3 BCAT1 BCAT2 BCL11B BEST1 BEST3 BEST4 BMP1 BNC2 CA1 CA10 CA13 CA14 CA2 CA3 CA5B CA7 CACNA2D3 CACNA2D4 CALB2 CALCR CALU CAPSL CASKIN1 CASKIN2 CBFA2T3 CCN2 CD63 CHAT CHI3L1 CHIT1 CHPF CHRD CHRFAM7A CHRM1 CHRM3 CHRM5 CHRNA6 CIDEA CIDEC CKM CMAS CMTM4 COL13A1 COL15A1 COL4A1 COMP CORIN COX4I1 CPEB1 CPLX1 CREBRF CRYAA CRYAB CTSF CUX2 CYB561D1 CYB561D2 CYB5A CYP3A4 CYP3A43 CYP3A5 CYP3A7-CYP3A51P CYRIA CYRIB DACH1 DBI DDC DDIT4 DDIT4L DDR2 DGCR2 DGKB DGKH DGKZ DHRS11 DLC1 DMD DNAJC12 DPEP1 DPEP3 DRD2 DRD5 DSCAM DSCAML1 DST DUSP10 ECHS1 ECT2 EEF1A2 EGFR EGR2 EIF4EBP2 EIF5A ELF2 EPB41L1 EPHX1 ERAP1 ERAP2 ERG ERICH2 ETFB ETNPPL ETV6 EVA1C EYS FABP3 FABP7 FAP FAXC FHL2 FLI1 FOS FOSL1 FOSL2 FOXA2 FOXRED1 FURIN FZD1 FZD5 FZD7 GAD1 GALM GALNT12 GALNT2 GALR2 GAPDH GATA2 GATA3 GCH1 GCK GGPS1 GGT1 GLUL GNAI1 GNAI3 GPC5 GPR158 GPR179 GRIA3 GRIA4 GRIK2 GRK5 GRM1 GRM2 GRM3 GRM5 GRM8 GSN GSTO1 GSTT2 GSTT2B GSTT4 GULP1 HCN3 HECA HES4 HES6 HEXA HEXB HNF4G HNRNPC HOXA2 HOXB2 HPGD HSPB1 HSPB2 HSPB6 HSPG2 HTR1A HTR2C HTR4 HTR7 IFI30 IGF1R IGF2BP1 IGF2BP2 IGF2BP3 IGLON5 IGSF9 IMPA1 INHBC INHBE INSRR IRX6 ISL1 ITPRID2 KCNAB1 KCNAB2 KCNB1 KCNB2 KCNC1 KCNC2 KCNC3 KCNC4 KCNH1 KCNIP1 KCNIP3 KCNIP4 KCNK16 KCNK17 KCNK18 KCNT1 KEL KHDRBS2 KIRREL1 KIRREL3 KLF11 KLF6 KLF7 LCOR LCORL LHX1 LHX4 LIPI LLGL1 LMLN LMO1 LNPEP LOC400499 LRP1 LRP2 LRRC4C LRRN1 LRRN2 LSAMP MAN1A2 MANBA MAP1A MAP1B MAPKBP1 MDH1 MEF2A MEF2C MEIS1 MEIS2 MELTF MFSD6 MFSD6L MIF4GD MIOX MMEL1 MMP14 MMP15 MMP24 MOXD1 MPV17L MSI2 MSN MSRA MSS51 MSTN MYD88 MYT1 MYT1L NAGK NCAM1 NCAM2 NCS1 NDRG1 NDRG3 NECTIN3 NEGR1 NETO2 NFAT5 NFIA NGDN NIM1K NKD1 NOL4 NOTCH1 NOVA1 NPC2 NPEPL1 NPHS1 NR2F2 NR4A2 NR5A1 NR5A2 NRCAM NT5DC1 NTM NTN1 NUPR1 OAF OCA2 OPCML OPN4 OVGP1 PAQR3 PAX6 PCBD1 PCSK2 PCYT1A PDE5A PDE9A PDK3 PHGDH PHKB PHYHD1 PKN2 PLBD2 PLCB1 PLCB4 PLEKHA5 PLEKHA6 PLEKHG2 PLEKHG5 PLIN2 PLPP1 PLPP3 PMP2 PNP POU3F2 POU3F3 POU3F4 POU4F2 POU4F3 POU6F1 PPCS PPEF1 PPEF2 PPIB PPP1R16A PPP1R16B PRKAR1A PRKAR1B PRKCA PRKG1 PRKX PROX1 PTBP1 PTBP2 PTBP3 PTF1A PTPN5 PTPN7 PTPRN PTPRR PTS PUM2 PXDN PXK QKI RAB11FIP4 RAB27A RAB32 RAC1 RAP1GAP RBPMS RCHY1 REG1A REL RELA RELB RFNG RGN RGS7BP RIN2 ROBO1 ROBO3 RPL17-C18orf32 RPLP2 RPS15 RPS18 RPS19 RPS26 RRAD RYK SAG SALL1 SALL3 SAMSN1 SARM1 SASH3 SATB1 SBK1 SCARB1 SCD SCD5 SCN11A SCN8A SCP2D1 SCRIB SCRT1 SCYL2 SDF4 SDHAF4 SEMA3A SEMA3D SEMA4D SERPINB1 SERPINI1 SESN3 SH3KBP1 SKIC8 SLC12A3 SLC13A2 SLC16A1 SLC16A12 SLC16A13 SLC16A14 SLC16A3 SLC16A7 SLC17A2 SLC17A3 SLC17A4 SLC17A5 SLC17A6 SLC17A7 SLC17A8 SLC18A2 SLC18A3 SLC1A3 SLC22A1 SLC22A13 SLC22A14 SLC22A16 SLC22A7 SLC24A2 SLC24A3 SLC25A4 SLC2A1 SLC2A3 SLC2A6 SLC2A8 SLC36A1 SLC36A2 SLC36A3 SLC36A4 SLC38A11 SLC3A1 SLC4A10 SLC4A2 SLC4A7 SLC4A8 SLC51A SLC5A12 SLC5A5 SLC5A6 SLC5A7 SLC5A8 SLC66A2 SLC6A18 SLC7A7 SLC7A9 SLC8A1 SLC8A3 SLCO1A2 SMPD1 SMPDL3B SMTNL1 SNAP29 SOD1 SORBS3 SORD SOX1 SOX2 SPA17 SPARC SPON2 SSTR2 ST18 ST6GAL1 ST6GAL2 STAC3 STOM SV2A SVEP1 SYNE1 SYT10 SYT3 SYT9 SYTL4 TALDO1 TBC1D30 TBX2 TBXAS1 TENM1 TENM2 TENM3 TENT5C TGFB1 TIA1 TIAL1 TIAM1 TIMP3 TINAGL1 TJP2 TLL1 TLN2 TLR1 TLR10 TLR2 TLR3 TLR4 TLR5 TLR6 TMTC2 TRIM3 TUBB4B TXNIP UBE2W UGT2A3 UGT2B10 UGT2B11 UGT2B15 UGT2B17 UGT2B28 UGT2B4 UNK UPB1 VLDLR WDR62 ZDHHC14 ZEB2 ZFHX3 ZFHX4 ZFP36 ZFP36L1 ZMIZ2 ZNF462 ZNF503 ZNF703 ZNF704

Column: supp_gr.268037.120_Supplemental_Table_S3_xlsx.xlsx-Table_S2-Unnamed_7
Genes (297): ABCG1 ABCG2 ABCG5 ABCG8 ACSL5 ADAMTSL3 ADCY1 ADCY2 ADCY8 ADRA1A AFDN ALDH5A1 ALDOA ALDOC AMPD2 APBA1 APBA2 APOB ARHGEF10 ARHGEF10L ARRB2 ATP1B1 B4GAT1 BAIAP3 BCHE BCL11B BIN1 BMP1 BNC2 CA1 CA10 CA13 CA14 CA2 CA3 CA5B CA7 CALCR CAMTA1 CAPSL CASKIN1 CASKIN2 CHRFAM7A CHRNA6 CMAS CNGA1 CNGA3 CNGA4 COL13A1 CPEB1 CREBRF CRY2 CRYAA CRYAB CSAD CYRIA CYRIB DDC DGKB DGKH DGKZ DMD DNAJC12 DPEP1 DRD2 DSCAM DSCAML1 DST EGR2 ELAVL2 ELAVL4 ELF2 ERAP1 ERAP2 ERICH2 FAXC FLVCR2 FZD1 FZD7 GAD1 GALM GALNT12 GALR2 GAPDH GCK GGPS1 GGT1 GNG13 GPR158 GPR179 GRIA3 GRIA4 GRIK2 GRK5 GRM1 GRM2 GRM3 GRM5 GRM8 GSTO1 GSTT2 GSTT2B GSTT4 GULP1 HPGD HSPB1 HSPB2 HSPB6 HTR1A HTR2C HTR4 HTR7 IFI30 IGF1R IGF2BP1 IGF2BP2 IGF2BP3 IGLON5 KCNA1 KCNAB1 KCNAB2 KCNC1 KCNC2 KCNC3 KCNC4 KCNIP3 KCNIP4 KCNJ10 KCNJ15 KCNK16 KCNK17 KCNK18 KCNMA1 KIRREL1 KIRREL3 KLF6 KLF7 LCOR LCORL LHCGR LHX1 LNPEP LNX1 LNX2 LOC400499 LRP1 LRP2 LRRC4C LRRN1 LRRN2 LSAMP MAN1A2 MDH1 MEF2A MEF2C MELTF MOXD1 MPDZ MPV17L MSI2 MSRA MYO3A NAV2 NCOA6 NCS1 NETO2 NFIA NGDN NIM1K NLGN3 NOL4 NOS1AP NOVA1 NPHS1 NR4A2 NR5A1 NR5A2 NRCAM NTM NTN1 OAF OCA2 OPCML OPN4 OTX1 PATJ PCBD1 PDE8B PHYHD1 PIK3AP1 PKN2 PLCXD1 PLCXD2 PLCXD3 PLEKHG2 POU4F2 POU4F3 PPCS PPIB PPIC PPP1R16A PPP1R16B PRKAR2A PRKCA PROX1 PTBP1 PTBP2 PTBP3 PTPRN PUM2 RAB11FIP4 RAB27A RAPGEF4 RGS7BP ROBO1 ROBO2 ROBO3 RPS15 RRAD SAG SAMSN1 SASH3 SBSPON SCP2D1 SCYL2 SERPINB1 SERPINI1 SESN3 SKIC8 SLC16A14 SLC17A6 SLC24A3 SLC2A1 SLC2A3 SLC38A11 SLC4A10 SLC4A7 SLC4A8 SLC5A12 SLC5A7 SLC5A8 SLC6A18 SLC7A9 SLC8A1 SLC8A3 SOX1 SOX2 SPA17 SPON2 SSTR2 ST6GAL1 ST6GAL2 STOM SULT1A2 SULT1A4 SULT1B1 SYT1 SYT10 SYT2 SYT3 SYT9 TBC1D24 TBX2 TENM1 TENM2 TENM3 TENT5C TFAP2A TIAM1 TJP2 TLL1 TLN2 TLR1 TLR10 TLR2 TLR3 TLR4 TLR5 TLR6 TLR7 TLR9 TMEM205 TMTC2 TPBG TRIM3 TRPC4 TRPC5 TRPM3 UBE2W UNK VLDLR ZDHHC14 ZFHX3 ZFHX4 ZMIZ2 ZNF462 ZNF703
